Paper: PMC8844187 (part 1 of 5)
Source: Rummagene, which extracts columns of genes from supplementary tables. Genes are given as human symbols even where the study used another organism, and not in the table's order.

Column: Table_2.xlsx-drug-TNF
Caption: Click here for additional data file
Genes (292): CXCL9, PARP1, SLCO1B3, STAR, CHUK, CD74, CDKN2C, UGT1A3, CSF2, TERT, CA7, ACHE, REXO2, PYCARD, NR1D1, MAPK8, BCL2, MAPK9, GPR35, EGR1, MET, ABCC2, GSTA1, CSNK2A1, CD40, MMP3, NUF2, ABCC1, SELENOP, GFAP, TOP1, CYP2E1, CDK5, PSCA, PIM1, CYP19A1, P2RX4, TNFAIP3, SLCO1B1, RELA, MDM2, FASN, NOS3, NEK6, GSTT2B, CDK1, AKR1B10, NFKBIA, ATP7B, IGF1R, PDGFB, EGFR, CDK2, AKR1C3, IL4, CFTR, HSD17B2, TP53, IL6, F11R, HSD17B1, PRRC2A, AR, HBEGF, UGT1A9, TNFSF10, FUT1, MAPK10, TXNRD1, CA4, NOS2, CA9, CCL2, DDIT3, ASNS, CDH5, ESR2, NFE2L2, FLT3, NOX4, NLRP3, NQO1, DHRS11, ACE, DNAJB9, ATG5, PTGS2, CA3, EGF, AURKB, CA12, RAD54L, SFN, CD38, VEGFA, ESRRA, CXCL12, STAT3, AHR, HIF1A, GADD45B, SYK, BECN1, CA14, CDK6, FOS, KDR, GCLC, CCL5, PTEN, CYP3A4, APP, MMP1, PLK1, LSS, SLC5A1, XBP1, GSTT2, CYP1A1, GSDMD, LRRK2, AXL, ALK, PIK3R1, IRF3, CDKN1B, GLYAT, MYD88, TICAM1, PLA2G1B, ABCC4, FAS, CA2, SELP, PKN1, PKM, CTNNB1, TGFB1, VWF, NSDHL, SREBF1, AMY1A, CAMK2B, ABCB1, BAX, ICAM1, CYP2C9, FOXO3, CCNB1, CA5A, CA1, MMP2, PLG, SLTM, IFNG, ABCG2, ADORA1, IL12B, PYGL, TGFBI, TM7SF2, BIRC2, DRAM1, GLO1, CCN5, PRKN, ATF6, FZR1, ARG1, DERL3, GSK3B, MPO, CYP17A1, AKR1C4, CDK5R1, MAP3K7, CD40LG, TP73, NFKBIB, ESR1, PTPRS, CASP8, F2, ADORA2A, NUAK1, IFNB1, ATRX, XDH, ACTA2, ERN1, SLC2A3, SLC2A4, CAT, SLC16A1, KDM4E, MAOA, CYP3A5, CCL3, NFE2, CYP1B1, AVPR2, SLC22A8, GRK6, DRD4, SRC, MAP1LC3B, JUND, TNKS2, PTK2, GUCY2C, HMOX1, IL5, XRCC6, DAPK1, IL3, JUN, VCAM1, MAPK1, CDH2, AKR1A1, EIF2S1, CA13, TBK1, CXCL10, ALOX5, CASP3, CCNA2, CYP1A2, SESN2, HSPA5, NFAT5, TP63, GPX1, ALOX15, CCNB3, FGF2, CXCR1, VAV3, FOSB, BACE1, WNT3, AKT1, HMGB1, MMP12, INSR, PRKCA, SOD2, CCND1, JUNB, CCNB2, IL27, CDH1, CYP2C19, SOD1, SLC22A6, IL1B, TTR, IL13, TP53I3, NANOS2, MMP9, GCLM, NANOS3, AKR1B1, ALOX12, CA6, CASP1, TYR, BCL2L1, PLP2, UGT1A1, CASP7, SELE, HSD17B7, AGER, PFKFB3, IL17A, AKR1C2, CASP9, CDKN1A, TLR4, AKR1C1, CXCL8, AIF1, NFKB1, NEK2, MAPK3, IL10, XIAP, TNKS, MMP13, FBP1

Column: Table_2.xlsx-prostate-DLX1
Caption: Click here for additional data file
Genes (2446): C4A, HPX, ANGPT1, CHRFAM7A, PPP1R14C, S100A2, ATP1B2, GPR173, CBS, CTF1, ISX, GABRA3, TWIST1, TEAD1, EYA4, POU2F3, ME1, GSDMA, C19orf18, INSYN1, SELE, P2RX7, PLA1A, NEFL, ADAM28, MPZL2, BNC2, PTGDS, KANK1, UPK1A, IQSEC3, ALAD, PIMREG, ECRG4, PRSS16, SLC16A5, GCNT4, ZNF486, TMEM169, EYA1, CARD6, PDGFC, TMEM132C, HPDL, FOS, NDRG4, GALNT5, RNASE7, MRO, HOXB2, TRIM2, FADS2, FCRLB, AKAP19, LRFN1, HOXD13, ADAMTS15, CD38, ST6GALNAC4, SYT10, SH3RF1, EDIL3, POU3F3, NID1, KRT6C, GJB4, KIF20A, FCGR3B, MUC21, CLU, ASB12, CHST6, RGS22, PGCKA1, LRRC4, KRT16, MCF2, PPP1R1A, KCNN2, LRRC26, PEG3, AK5, SACK1A, TMPRSS11A, SLC13A3, TSPAN18, S100A8, CLIC6, ITGB3, HOXD10, CXCL1, SLITRK3, RHPN1, CRYAB, SOSTDC1, SGO1, NRAP, CTHRC1, RAC3, REPS2, SYCE1, FAM178B, DEFB1, TTC36, TNMD, PATE3, ADGRB3, PRKCA, PSD2, FOSB, F12, CLDN11, DPYS, MRPL41, GRXCR1, FCER1A, ILDR2, PPP1R14B, PLA2G7, AQP9, MATN2, MYORG, TRIM58, KCNJ15, LCN6, PCDH20, TMEM52, SLC35F1, PCSK2, BMP2, ADRA1D, GSTM1, KLHL14, RNF182, TNNC1, ADGRA2, DIO1, ST6GAL2, ABO, PDLIM7, KCNJ8, MYOZ3, CYP4F2, ABCG4, ROBO2, CRTAC1, IRX2, KCNH1, ADRA2A, ZNF711, PHYHIPL, CCDC3, HIPK3, MYBPC1, REEP2, LGALS3BP, RAB38, MYH2, PLAAT5, ASPH, AQP5, STARD8, DNAAF3, SRCIN1, CCDC68, TRIM22, PRODH, PDE5A, METTL21C, MYL3, SLITRK6, CXCL17, LFNG, USP44, PI16, NTRK1, ADAM23, TBC1D3G, AMIGO2, ZP1, S100A16, BDNF, MAP1B, CELF5, TRPM3, RRAS, ATP10B, ACTN2, HSPB1, COL9A2, PLA2G4A, COL27A1, HOXB8, PAPPA, SLC7A11, PDILT, LEPROT, VSIG2, ZNF208, FLRT2, NACAD, DKK3, MYL2, FAM124A, TMT1A, LIMS2, HTR1E, CD207, S1PR5, PCDHB9, JPH4, SPARCL1, FUT3, RIPOR2, APCDD1L, ELMOD1, TMEM37, DUSP15, USH1G, CPNE6, APOBEC3D, ACTG2, EN2, GRPR, FGF2, KATNAL1, SLC6A17, TMEM35A, ABCC4, OLFM4, CCDC169, PCDHB8, RAB3D, STEAP1, TRIM6, GGCT, SHC2, SEMA3E, CCK, CCDC88A, ASPM, YBX2, ARHGDIG, NUDT8, TAGLN, H3C14, UGT8, TENT5A, BGN, SDK1, SBSPON, MAMLD1, COL13A1, TDRD6, YPEL1, TCEAL2, ABCC3, DSG3, FBXO40, INPP5D, CRABP2, HAGHL, COL23A1, H3C4, SERINC4, PRKG2, LGALS7B, SPC25, MRGPRF, SHISAL1, WDR72, CA12, PLXNC1, PIEZO2, EPHB1, ACE2, LPCAT2, PLIN4, CARTPT, UBE2QL1, AMPH, NTN1, OPCML, ADAMTS5, MME, PTP4A3, GRAMD1B, SYNPO2, C10orf95, CXCL13, NUF2, LINGO3, SLC38A4, GLIS3, EFNB3, SCARA3, MGAT5B, CDH2, PCDHGA10, ROPN1B, CCND2, FBXL2, PITPNM3, LDB3, MTMR8, STEAP4, WIPF3, ZBTB7C, NEURL3, GPX2, LY6G6D, SYNDIG1, LGALS3, CXCR1, CCNI2, TMEM106A, IGF2, MACC1, DNAH8, HOXD11, DST, GAD1, RAET1E, BCAM, TMSB15A, CYP11A1, ATP8A2, ACP4, FEZ1, IL36R, TMEM114, ERCC6L, VSNL1, FABP4, SPON2, CRHBP, NLRP8, GAS1, PCDHA2, KRT13, HOMER2, GABRD, VWA7, DLL3, REEP1, ID1, UHRF1, CABP4, ITGBL1, ADRA1B, CRB1, PRKCB, GDPD1, GDF15, SAMD12, CORO1C, DACT3, GHRHR, MYBL2, DNASE1, KIF4A, CYP4F12, CLEC18B, CDHR1, RIMKLA, MYOF, C7, ANXA2, SCGB3A1, POU2F2, SYNM, MSH5, ARHGAP23, CGREF1, IGF2BP2, RASL12, KRT15, GRIK5, FOXI1, CFAP65, PRSS8, LRRC43, WNT16, MMP11, PIP, KRT24, CAMK2N2, HFE, H1-4, VWA5A, ITGA5, TFCP2L1, DYNC1I1, FILIP1, PAQR7, UNC5B, COL2A1, ZNF750, ZNF804A, DLG4, IGSF1, KLHL30, OXER1, MYO3A, MUC2, CCDC110, FABP3, KLHL4, TMEM132B, SMARCD3, SLC43A1, DCN, ZFR2, EDA2R, LRRC3B, NEIL3, CIDEC, TPM1, CD200, DAPP1, E2F5, KCNH3, DPP6, HES6, MGARP, ASXL3, PEAK1, CDC20, EPCAM, SPOCK1, A1BG, FOSL1, CENPM, SORCS2, CEL, ADCYAP1R1, VIT, NDP, PAQR6, GSTM5, RNF128, NT5E, FAT2, MPP2, ISL2, PPM1L, PEG10, NAV2, TAFA2, DCSTAMP, HSPB2, KCNIP3, FOXB2, DNASE2B, GOLM1, PLEKHH2, SERTAD4, TAF7L, COLEC10, RXRG, POU5F1B, PPP1R3C, LAMB3, CEND1, ATP6V1G3, MUC6, SAMD14, HHATL, KCTD8, ACER1, QPRT, FAT4, HPSE2, FERMT2, KLK2, CDH19, KCTD17, DUOX1, PPEF1, STRC, FOXN4, SLC23A3, BDKRB2, TUBB2A, TGFB3, GABRP, CAMK1D, SOX30, MFSD2A, RAD54L, HOXB13, MEGF10, HOXB3, B3GNT3, FFAR2, PRAC1, FOXP2, DMRT2, ATP1A2, TPX2, APBA2, MAB21L1, KIT, RAB3B, SLC2A5, NALF1, ELAPOR1, SMOC1, SRMS, CCDC89, SPINT3, BUB1B, TRPC3, INAVA, LCN1, CLEC9A, RABEP2, CA2, MOB3B, HMMR, ATP12A, SGCE, RAP1GAP, SPINK5, WFDC5, TCEAL7, PCDHB2, STX19, RAG1, SLC5A7, SLC18A2, CELSR3, TRIM36, ID3, STK32A, RTP1, TRAF4, UNC5C, SHCBP1, SIK1, KCNG1, TERT, CDH22, MIOX, UNC5A, CPA1, BCL11A, PPTC7, ISL1, SLC8A1, PATE4, GALNT6, SPINK2, RHBDL3, FAM111B, ACSL6, PRDM11, SLC2A9, CCL21, FILIP1L, ENO2, OR51E1, COCH, CAMK2B, ZNF454, POU2AF1, HAO1, ABCD2, GPRASP1, PHF21B, RGS13, VGLL1, SEMG1, AGR3, CDKL2, KRT20, SCUBE1, CHST11, DKK1, MSLN, TRH, TMEFF2, WNT2, PAK3, CHTF18, IVL, IRAG1, PADI3, UGT2B4, CCN6, CHRNA5, IRF7, SULT4A1, CRIP3, DCST2, LGALS4, TMEM184A, NRK, CENPU, FBXO30, NPR2, TMEM253, HSD17B3, MEIS1, PTRHD1, BRINP2, OR51E2, ASS1, HSPA4L, KIF15, NEFH, ADAMTS18, CAPN6, NEK5, COPZ2, TBX10, SCUBE3, H4C8, SOX15, SLC14A1, SLC6A11, PLA2G2A, CAND2, MRAP2, SGCG, SAMD10, ABCC8, B3GALT2, PLSCR4, ST6GALNAC2, NHSL2, NOX1, SALL1, MAGEE2, CYSRT1, CDCA8, MXRA7, CTLA4, AQP10, ARL10, MARVELD1, HS3ST5, ZGLP1, LMX1B, NUP210, ITIH5, NKX2-2, CCDC40, STIL, LAYN, SLC2A4, MPO, MYOZ1, CYP4B1, TGM3, HPCAL4, SPEG, EVC2, CAVIN2, CCN5, FXYD1, TRIB3, PPP1R12B, TNN, POLQ, NCAPG, C5orf34, REL, UGT2B7, SLC25A45, CDC42EP4, SKA1, IRX4, ROR1, NRXN1, ASTN1, UBXN10, SYT8, MAG, KLK12, PLXNA4, ITGB1BP2, NEURL1B, CACNB4, DBNDD1, AMACR, CNRIP1, BEND4, ITGB4, CPED1, PLCE1, SVIL, GSC, CYP2W1, MUC15, HAAO, ZNF676, CXCL14, LHX6, BMERB1, RAB26, CXCR2, DAAM2, DCAF12L2, PLAC9, CACNA2D1, MAST4, AKR1B1, SIX1, ELAVL3, FOLH1, SMPDL3B, KRT4, SRL, DNER, H2BC12, NGFR, DMD, POPDC1, ZFPM2, GLT1D1, ISYNA1, TNFRSF10C, SPATA6, SNPH, GALR1, P2RX2, C14orf39, TG, SLIT2, LURAP1, FBP2, MS4A8, TROAP, LOC391322, CENPA, FBXO17, SCNN1G, CAV2, GAL, CELSR2, TAFA1, DIAPH3, B3GNT8, CLSTN2, WIF1, FERMT1, ITLN2, KCNH4, NOS1, MBNL2, PRUNE2, TLR2, CHDH, CCDC181, TNNT3, FGFR2, C1orf116, HUNK, BUB1, ATP2B4, SLFN12, COLEC12, GPRC6A, DCHS2, B4GALNT4, PRAME, EBF2, C2CD4C, RARB, APOBEC2, WFDC2, SLN, CD40, FAP, HAS2, DMKN, CYP4F3, PGF, BARX1, MASP1, VCL, KCNG3, PIK3C2G, ADCY5, GDF10, PAEP, PPARGC1A, AFAP1L2, GPLD1, KIF26B, SP6, CPNE5, SCNN1B, PLP1, SCARA5, SCUBE2, TRPM4, CFAP221, CDK18, PLBD1, DENND2C, GALNT7, LRRK2, CERS3, PITX2, ENTPD5, ZNF655, HCN4, BIRC5, ABCC9, SOX8, PRDM16, CD300LG, OCA2, G0S2, NEXN, HOXC5, SEC23A, RNASE12, LRRC2, RPL39, GFRA1, CST4, RPL22L1, SFRP5, DNAJB4, P2RY11, MSRB3, MYH6, SLC24A3, KRT222, KLHL33, GAS6, GPR156, KLK15, ANK2, PLCL2, SCHIP1, PNMA8A, ETV5, UCN, ZIC2, EFNA5, CACNA2D3, MICU3, CDH23, AMOT, EDNRB, SPTLC3, ACTA2, TMEM229A, ARHGEF38, LMOD1, OLFML2A, POPDC3, ANXA1, TCF7L1, UHMK1, KIF25, MCCC2, COL21A1, TMEM45B, CNTNAP2, PGM5, WNT3A, HOXC4, ALDH3B2, TMEM139, CNN1, GAL3ST3, RBM20, KRT7, DNAAF9, NYNRIN, ASIC3, KCNA2, PLAU, PRDM12, AFF2, KCNB1, TMEM108, TIMP4, DGLUCY, VEPH1, TM4SF19, EPCIP, LAMA3, FGFBP1, KLF5, DLK2, FAM162B, DRD2, NUDT10, CYSLTR2, RNF152, KCNH5, ZBTB8B, RIPK3, KCTD14, KCNJ3, SLC15A1, RAB9B, HS3ST4, TP63, IL33R, PALM3, AGMAT, CEP55, GPM6B, TBX4, SACK1B, SHISA9, CYP2D7, MYRIP, INSRR, PARM1, ADRA2B, WSCD2, ALDH2, GCNT1, GNG13, CMYA5, STAC, PAQR5, L3MBTL4, RGS7BP, ZDHHC15, ALDH1A3, ATP6V0A4, EPHX3, ANP32E, DPYD, RPE65, BNC1, RELL2, MECOM, CXCL10, CLIP4, TGM4, ASPHD1, SPTBN2, FHOD3, CENPN, ADGRG6, TTLL6, TMIE, SIM1, HAND2, TM7SF2, COL17A1, TRPV3, ULK3, CHST3, PALM2AKAP2, ATP2A1, MAK, PCLAF, FAM163A, PLS3, SEC31B, CABS1, EMILIN3, ACP7, PKIB, SLC1A6, FAM181B, MAOB, OTX1, HCN2, POPDC2, MAEL, CLMP, DUSP19, PKHD1L1, CES5A, SSPN, GNAZ, C19orf33, DBNDD2, CMTM5, STAC2, RNF157, CXCL9, C1QTNF1, BCL2, TMEM213, CCDC154, SPINK1, ANXA9, F10, RADX, COL4A6, POLN, C16orf89, STK26, NTN4, KLHL35, CLDN3, PCARE, ITPRIPL1, PSCA, TRIM61, CDT1, MTARC1, CPB1, AVPI1, PLLP, SERPINB1, KIAA0408, ELOVL2, PLEKHA2, TRPM2, ABHD6, RTN1, ZDHHC11, ADAMTSL3, CYP19A1, LHFPL4, SLC26A6, GABRB3, GATA3, KIF14, SLIT3, BEND5, CIMAP1D, TOX3, RERG, PIK3R1, ITPR1, COL10A1, LPAR1, IL22RA1, BIK, NLGN1, SPMIP5, ACOT11, ISG15, SERPINF2, FXYD6, B3GAT1, SLC16A7, MGAT4C, CHRNA2, PRKG1, NAV3, EDN3, JPH2, ALDH3A1, NHS, THPO, SEMA3D, ACKR3, KBTBD12, TULP1, FBXO2, SLC39A2, ACSBG1, CYP27A1, GSTM4, PPM1E, FHL1, DIRAS3, ENTREP2, EDDM3B, KLHL13, KCNE3, UGT3A1, INMT, PAPPA2, NSG1, ARMCX1, ANKRD2, KLB, MYLK, EFS, ID2, COL19A1, FOXQ1, JAKMIP2, MMP16, KIF18B, FRMD6, TCN2, PCSK6, MAMDC2, PLAG1, PTTG1, TRO, DNASE1L3, KIFC2, KRT9, BCAN, VSTM4, ARSF, THBS4, CLCNKB, MYOT, IL33, MB, HMGCLL1, PBK, CASKIN1, WFIKKN2, ERG, BATF, NNT, PPP2R2B, FOXL2, GNG11, SERPINA4, KCNQ5, ADCY8, SRPX, LRAT, BCHE, LYPD6B, LIPC, F7, RBMS3, DNASE1L2, CFAP300, FOXD4, PLEKHN1, FADS1, DISP3, TRIM49D2, B3GNT6, CEP126, ANXA8, AOC3, PIWIL2, LRRC17, OR7A5, DOCK3, SLC26A1, NRG1, CHD5, KCNMA1, CCDC69, PCP4, ZNF697, F5, CPLX1, PNMA8B, NCCRP1, RARRES1, GPX3, SH3BGR, ANO1, INSYN2A, TCAP, ALDH1L2, POU3F1, HS3ST3A1, VANGL2, GMDS, SYT7, PRG4, SOHLH2, ZYG11A, ARHGEF25, NDRG2, CBX2, NUSAP1, CES1, FLNA, ADGRL3, RIMS3, PABPC4L, ADM2, RPRM, APLN, DUOXA2, PLD1, PIP5KL1, NPW, CTNND2, IL36RN, RBFOX1, EDDM3A, STUM, SLC22A3, IRAK3, SPMAP2, GJA3, CACNA1D, CLMB, ROPN1, TBC1D1, BMP7, PLP2, CATSPERB, SRRM4, ARHGEF28, EPHA8, DSC2, SPC24, SEMA5A, SACK1C, GPRC5B, KNDC1, PKD1L2, PLK1, CDK5R1, CDH17, PRELP, SLIT1, HOGA1, NDNF, PTGIS, SLC6A2, RAB17, WNT2B, CCDC158, FZD8, HSD17B13, HEPACAM, ATP13A4, CCL18, ZNF423, ADAM22, PTH1R, GJB1, MAP1A, PPP1R1C, GPR87, KCNB2, LEFTY1, SLCO1B3-SLCO1B7, IL6ST, RRM2, SCRG1, GPM6A, CPXM1, DEFB132, CHIT1, SLC46A2, ATOH7, CEACAM6, CKMT2, NHLH2, MAML2, SOX10, PMP22, DLX3, WFDC1, CAV1, ELFN2, PLAC8L1, CTU1, SCN5A, NPY, E2F2, SLCO3A1, DEPDC1B, SLC35F4, FMO2, VTCN1, MOV10L1, TMTC4, CLDN8, TBC1D3H, CATSPERQ, CDCA5, ITGA8, POF1B, DSCAML1, MAT1A, TRPM8, PRAC2, CYP24A1, TMEM100, AHR, SMPX, FHL2, MATN4, ADGRG2, IL1R2, PRPH, EZH2, ZNF185, P2RY2, ZNF516, SCN7A, PDLIM5, GPAT2, KSR1, BOP1, SLC52A1, SLC16A4, HR, CCDC178, SKIDA1, CCDC60, FASN, CENPF, ABCG2, BAIAP2L2, PCDHGB1, ZIC5, FBXO27, ATP1B1, LTF, RBP1, MNX1, SLC33A2, MTCL3, PIPOX, LY6K, TMEM178A, PATE1, FOXA2, IQGAP3, CCNA2, GPR37, RNF180, PRTFDC1, PNPLA7, CDO1, C11orf87, DZIP1, ADGRD1, SPATA18, SDS, ESPNL, HECW1, ATP6V1B1, NETO2, SMR3B, MAL, PDE6B, CIBAR1, RUMY2, TTC22, INKA1, TOP2A, ANO7, FAM110C, ISM2, ACE, OVCH2, ITGB6, SLC35F3, FGL1, MMP9, VILL, RGS10, PDGFD, FLNC, PCDHA1, HBA1, FOLR1, NOL4, HSPB8, FREM2, PAX8, CA14, UBE2C, CCNT1, SLC35D4, MCOLN2, FABP7, CA11, SCNN1A, KCNU1, PKP3, CAPNS2, LIPE, TMEM132A, TNFRSF10D, ZFP57, H4C11, SPDEF, IGFN1, PON3, KIRREL1, MMP10, TRPV4, GCNT3, TRIM9, CSF3, RAPGEFL1, RNF112, HLF, NCAPH, TNNI3K, TNS1, SAMD5, PRELID2, SIM2, SYT9, TMEM47, DIXDC1, MAP3K20, TMEM200B, GFRA2, DOK7, RGN, NACC2, TEDC2, NEK2, DAB1, ITPKA, ADORA2B, SLC19A1, NOG, GBP6, SLC7A14, ADAMTSL4, CLDN1, RSPH14, EPB41L3, GRHL3, KCNJ16, NTM, CDKL5, CERK, KY, NTF3, ELL3, PIP5K1B, ITGA9, ACOX2, KRT17, SLC47A1, PYGL, RASD2, EGFL6, LRCH2, VWCE, GPR75, SLC8A2, WDR62, SLC4A4, TRIB1, FZD10, FAM107A, KANK4, LRRTM1, RBPMS2, MET, VAX2, CPT1B, GJB3, ERN2, SLMAP, DOK4, NKAPL, MAMSTR, NRG2, KRT6A, CYP4F22, STK32C, PADI2, RGS9, TGM5, MUC4, FRMD7, COX7A1, ITLN1, PTGS1, OR2B6, LCN2, CD36, GTSE1, CPA6, NRP2, SERP2, ZNF692, CRISP1, ASF1B, RTL5, ACSF2, PNMT, L1CAM, RIMS4, PYGM, CPAMD8, CNTFR, RBM38, SLC40A1, JAZF1, USP2, PRSS1, SMTN, GCK, METTL24, SLC10A4, ADRA1A, PCDHGA9, SPMIP8, EVPLL, S100A14, VGF, HIF3A, DRD1, SPOCK3, PLCL1, PDE3B, ZNF98, SIX2, SLC9A4, GALNT9, CARMIL2, SYNE3, TWIST2, PABPC1L2B, SLCO1A2, NCMAP, CBLN4, BMPER, KCNQ4, CPLX3, FLRT3, KCP, XG, CDC14C, PCYT1B, DCC, ADRB3, ANXA6, PLD5, CLCA2, CFTR, FBXL8, TMEM158, TDRD1, SERPINF1, C6, ETS2, SGK1, RAB34, OAT, DRC11, KCNT2, SLC38A5, UGT1A3, ARHGAP20, GYPE, APOBEC3C, SLCO1B3, HAS3, STOM, TRPM5, CDC45, PCDHAC2, DCAF12L1, P2RX1, MYH3, PLA2G4D, WWTR1, SOWAHA, GRIN2A, DAPL1, ICA1, CHI3L1, ADGRB2, FGFRL1, FGF10, EMP3, GFRA3, B4GALNT1, SERPINA11, LRP4, PGR, TGM1, CRACR2B, TPM2, INSM1, SPART, BRSK2, SDC1, SV2A, EMX2, DDIT4L, PRICKLE1, GDF1, JAM3, NECAB1, SFTPA2, EFEMP2, CHGB, GPX7, DLK1, EDAR, DDO, B3GNT9, ASCL2, MYH7, PRSS12, FHIT, SGCA, ESRP2, MCM10, NKX3-1, BEX1, GPD1, MYL1, NKX6-1, CSRNP3, SMS, DMC1, NPFFR2, PDZRN4, ANKRD35, P3H3, OR52R1, MYO1G, NMUR1, SCPEP1, FEV, SP5, COMP, NOX4, MAPK8IP2, HAPLN2, LHFPL1, SCN4A, INKA2, GRIN3A, SLC7A4, CORO2B, HOXD12, ZNF154, LDAH, SH3GL3, CREB3L4, TUBA4A, MYOCD, KLHL5, RTN4RL2, HLA-DMB, TIMP3, GLDN, TACC1, SCGB2A1, PRPH2, OLFML1, GRIA3, PCSK9, ELAVL2, ARHGAP22, IL11, MIA2, TMEM200C, TSPAN1, FBXL22, PAGE4, ALB, TMEM40, VAT1L, RASSF5, DNAJC15, KCNS2, SERPINA5, CAP2, PRRG4, ANGPTL1, ONECUT2, C14orf180, PTPRZ1, SVOPL, CHST2, P2RX5, SCN2B, SLC15A2, CXCL11, CFC1B, CSPG5, GPR37L1, HOXB5, PNMA2, SLC24A5, SCD5, SULT2A1, SNAI2, MMRN1, IL20, PKMYT1, PCDHGA12, IL18R1, C2orf72, FOXS1, PAX1, RSPO3, BICD1, FRRS1, PDK4, CEP85L, KLK4, TMEM145, AKAP12, CHRNA7, MPZ, CNTNAP4, ARHGEF19, MTMR11, H4C5, NEFM, HSH2D, SPINK13, KLHL17, NPAS4, ALOX15, GJA1, PGAP4, ARMH4, ARSJ, CCDC8, HS3ST6, CDKL1, ITPRID1, AURKB, HTR1B, RBFOX3, ATAD3C, RND2, KCNE5, AHNAK2, FAM90A1, GLOD5, LY75, ATP1A4, KLRF1, CAV3, CYP26B1, TNFRSF18, HSD11B1, PGAP1, KCNH8, ZNF30, DYTN, MARCKSL1, GPX8, IER3, SLC25A10, DENND2B, PPARGC1B, TSLP, CSRP1, DES, OGN, SH3BGRL, TMC5, BDH2, EPHA2, ADGRD2, CAPN8, FAM222A, SYNE4, SLC16A12, C3orf70, GPRIN1, CRYBA2, COL9A1, NKX2-1, TMPRSS4, INSC, SFRP4, ZNF660, HACD1, TRPC1, HES4, SRD5A2, NAALAD2, H2AC17, LIX1, CLDN19, GPR85, NIPAL4, CASQ1, FHL5, MGAM, POU2AF3, TSPAN7, ANO6, DAZ1, SLC10A5, HRH2, SKA3, ATOH8, CHRDL1, ZNHIT2, FST, MEX3A, SOX7, QRICH2, CALML3, ETNK2, POMC, FOXD1, AQP4, FUT6, ARHGEF26, KRT5, ANO4, WNT6, KRT2, DMBT1, WNT9B, HCAR2, DNAH14, C12orf75, FOXA1, NEGR1, FAM167A, ENPP6, FAM221A, PREX2, LCA5, TSACC, SERPINB5, UCHL1, KIAA1614, ELF4, ZSCAN4, EPHA5, HPD, BNIPL, CSPG4, NTRK3, CYP3A7, LRFN5, PDE3A, ZEB1, GPR15LG, PCDH11X, ST8SIA1, LRIG1, ARK2C, C1QL1, SLC26A3, SLC51A, LEPR, PLN, PLA2G3, ZNF488, SLFN13, ZEB2, CCBE1, RAB40A, EVA1A, EME2, ETV3, ANGPTL4, TMEM154, PRSS35, ANTXR1, GABRQ, SHOX2, CHRNA4, KCNJ5, TRIP6, GLI3, GSTA2, ATRNL1, ZNF695, RPRML, MFAP5, NAALADL1, TRIM29, WNT10A, CDC25C, SST, SNX22, SORCS1, H2BC26, SMTNL2, SLC24A4, ADRB1, RND3, DEPDC7, CCNJL, NXPE4, KCNJ13, HOXB4, SERPINB11, TINAGL1, NLGN3, ARMC3, NCS1, SLC45A3, MSI1, MYH11, CPEB1, BICDL1, ODAM, SLC22A10, RPL36A, IFI27L2, CHRM2, SLCO4C1, HAPLN4, FAXDC2, DSG4, PABPC1L2A, RCAN2, UGT3A2, TSPAN11, CALD1, SAXO5, PMEPA1, PNCK, PABPC1L, LGR5, CACHD1, CFH, ITGB8, ITGA1, HBB, ZMAT3, ASPA, CFL2, LENG9, SCNN1D, KRT19, SAPCD2, CLCA4, MESP1, MXD3, ZNF727, TMLHE, GPR160, SULT1E1, FGF7, SH3PXD2B, NR4A3, RASGRF1, MCAM, LRRC7, CST2, GGT6, CAMKK2, NKD1, IP6K3, QSOX1, SAPCD1, EVX2, VSTM2L, APOBEC3G, EFHD1, VGLL3, PAQR8, PAK5, FOXM1, ENTPD3, FER, ACSS3, GDF7, SCGB1A1, SLC34A2, TENM2, OR7C1, CA3, LRP1B, AVPR1A, ULBP1, LRRN3, ASB2, ROR2, GLDC, CAPG, C14orf132, SPMIP6, CLIP3, KIAA1210, GSTA1, CCL11, PDE2A, LGI3, LRRTM3, TTK, HSPB6, SEMA3A, ESPL1, CGB7, LGALS7, TENT5B, ADH1B, HACD4, AJUBA, ZSCAN20, NYAP1, EID3, CHST15, ZNF114, PLCD3, SEMA6D, TLCD3B, PODXL2, MANEAL, LYVE1, CBLC, FRRS1L, TTC28, HOXC13, PCP4L1, ZFP36L1, EPHA10, SLC27A2, NPPC, LONRF3, ANGPTL3, SLPI, PCDH10, SMAD9, EHD2, SCN11A, PLPP3, TACR2, SNX7, CHST9, MPC2, CPNE7, ARC, RHEX, KRT14, PCDH11Y, PLXNB3, SOX5, GLYATL1, KCNH2, HHIPL2, TGFBR3, ZNF536, HTR2A, H4C4, PNMA1, EFEMP1, NPIPB3, NETO1, TRDN, RHOB, APOB, TBX1, PLEKHG3, KIFC1, IL17RE, HSF4, NAT2, RUMY4, ADAM33, ANO5, CA4, WFDC12, PALLD, PCDH9, ABCC6, KCNQ3, HSPB7, KCNK10, DNAJB5, ITGA2, ANKRD45, INSYN2B, SRARP, MELK, GPR149, ADD3, CCDC78, CRYBG2, GATA5, ZBTB20, SSTR1, GPR161, CKM, DUSP4, TSHZ3, CYTL1, PCDHGB7, RHOF, CAMK4, P2RY12, NELL2, H2AC18, PCDH18, ACSM1, CRABP1, GALNTL6, CCKBR, ARL4D, PRR22, DLGAP5, RGS11, CLDN16, P2RX6, MKI67, NFATC2, RNF175, GALNT13, ZP3, CTTNBP2, RPGRIP1, SLC5A8, LRGUK, ZMYND10, RAB40AL, GPR62, CNTN2, H4C16, ANXA13, THRSP, CASQ2, RASL10B, CDH8, EFHC2, NTRK2, ACTA1, TUBB3, SLC12A8, S100A6, FOXI2, LCN15, DTNA, GDF5, CDCA3, CDH18, LSAMP, SNX31, KCNAB1, PHGR1, GNAO1, SSTR2, SPON1, CYP27C1, TFF3, CLDN2, KCNJ1, TRPC6, CLIC4, HOXB6, MATK, GLIS1, PTCHD1, DDIT4, LINGO2, DPT, H2AC25, ZNF883, PLPP7, ACTC1, KCNS1, KRTAP5-1, FABP5, CCDC85A, EPOP, CHAD, LIMS3, KIF2C, PDE7B, ANKRD53, CAVIN1, ZNF483, ATG9B, TFPI2, DSC3, AOX1, GBP1, FRMD3, PRIMA1, PHYHIP, APOC1, BHMT2, PENK, MEIS2, TARP, ADGRV1, NICOL1, EFNB1, ITM2A, XKR4, ADAM21, CERS4, WNT7A, HPN, PDE1C, LRRC56, ERBB4, INPP1, SPAG5, STXBP5L, SLC1A3, ITGAX, CLIC3, PDLIM1, CSTA, MBNL3, GIPC2, ARHGAP24, IGDCC4, TNS4, CCDC83, RHCG, ANXA8L1, PRDM8, PBX1, ZCCHC12, SCRN1, C22orf23, ROBO1, TBX5, MYOM1, CNTN1, NTF4, FZD7, GSTM3, CRISP2, SGCB, LARGE1, SYCE1L, CECR2, HJURP, STON1-GTF2A1L, ANKRD34B, CD177, WDR97, UPK1B, TP53INP1, F2RL2, EXO1, ATF3, ATOH1, PRC1, GPR39, BAIAP3, TLCD1, GATM, ZNF257, EDNRA, ATP6V0D2, SPDYA, LMO3, FUT2, CLVS2, FBN2, APOE, KRT23, PTGS2, RNFT2, SPMIP4, CELF2, MYL9, NKX2-3, STARD4, DLX2, TK1, CRISP3, KCNK3, CHP2, CCDC80, ALDH1A2, CLEC3A, CLEC18A, AJAP1, TRPC4, GJD3, PTPRT, TTR, PRSS21, TGFB1I1, KIF5A, GEM, MDFIC, AQP2, ZNF560, DUS1L, HEPN1, MCC, GCOM1, DUSP2, SNAP25, STOX2, HECTD2, LIPG, CCDC183, RASAL1, XK, S100B, CYP3A5, CLXN, TSHZ2, PLA2G2D, KIRREL3, LUZP2, REC8, LY6D, NLRP12, PDPN, APOF, GRIA2, SNCG, SORBS1, TNIK, GSTM2, KCNMB1, PTPRQ, PDE4A, TES, MYOZ2, HEPH, FOXE1, PYCR1, CDH16, FMN2, KLK14, SLC13A2, CALN1, FOXF1, ARFGEF3, ID4, CDIN1, ZNF157, PRDM5, PTPN14, SEMG2, HSPB3, THSD4, TRHDE, MBOAT2, AMH, PROM1, TPRG1, PCDH7, KCNF1, PROK1, RASL11B, TLR3, SLC22A2, MLC1, APOC2, PHYHD1, NRXN3, YJEFN3, MROH7, ADAM2, KCNK12, SLC28A3, KITLG, DDR2, ACACB, RASGRF2, SLC25A27, H3C10, CDKN3, MMP26, TSPAN19, TRERF1, PTGES, DGKG, CDK1, RBPMS, KCNC2, KLK3, PTGER3, GSTP1, SV2B, NR3C1, CREBRF, CTSE, PMP2, NKAIN1, TNNC2, GPC2, DUOX2, SLC25A22, RARG, TP53AIP1, ADIRF, TRIP13, LDHB, NAGS, AMT, CIART, CASP1, CFD, HOXC6, NCAM1, CXCL6, CITED1, RUNX1T1, FAT3, THSD7B, DPYSL3, PDIA2, RAB11FIP2, SLC45A2, ATCAY, OR13A1, STK33, TSPAN2, SLC4A11, XKR5, IL1RN, CAMK1G, AKR1C2, KANK2, SLITRK2, HOXA7, ITGA3, PRR7, EVX1, IRAG2, SBK1, SOX14, RAB19, H2AC8, MR1, CYP2J2, TPRN, GJC1, VAV3, RBP4, DUOXA1, LPP, TRAF3IP2, LGR6, CLEC3B, SOX2, CAMK2A, HCAR3, APOBEC3F, ROCK2, CCNB2, PHLDA1, GNAL, SPRR3, RSPO2, PRR16, CDKN2A, LPA, TTBK1, DNAH5, BMP5, KLF8, CDC42EP3, HAPLN1, CNR1, ACSL4, PRICKLE2, ADPRHL1, FCGBP, TNFSF12-TNFSF13, SERPINB3, GJB5, ASPN

Column: Table_2.xlsx-交集基因-prostate-COVID-19
Caption: Click here for additional data file
Genes (207): GPR39, RAB3D, ERG, IGF2BP2, TBC1D1, NETO2, CLDN1, CSF3, TTR, EZH2, SMOC1, PAQR5, PTGS1, THPO, TK1, TMTC4, KIT, GOLM1, UPK1B, MME, FLRT3, ROR1, PCDH9, C6, IL1RN, ITGA3, CXCR2, OAT, APOE, PCDHAC2, MYH7, PIK3R1, IRF7, KANK2, CXCL10, CTLA4, CLIP4, GDF15, LTF, LPAR1, ACTA1, GPR37, PMEPA1, GCNT3, CCL11, CFD, PTGES, OR51E2, TRPM4, CXCL1, PDE4A, ATP1B1, ANXA6, TLCD1, WDR72, BICD1, SCGB1A1, MKI67, LRCH2, HBA1, GSTM1, NRP2, FASN, ISG15, C4A, NRG1, AKR1B1, CHGB, NUP210, EPHA2, PCSK6, MASP1, FHL2, CENPF, CDH16, MB, C7, C1QL1, APOB, F5, MOV10L1, TRIP6, SLC16A4, SLC35F1, TES, CFTR, CLU, NCAM1, GJA1, CCNT1, QSOX1, GPX8, ABO, ACE, ATP2B4, NNT, DMD, HFE, MPO, FOS, ALDH2, EFNB1, TLR2, SGCB, ACTN2, LRFN1, HLA-DMB, RPL22L1, RBPMS, IL33, FUT3, PLA2G7, S100A8, CDH17, TLR3, BCL2, ANO6, APOBEC3G, HSPA4L, SCARA5, P2RX7, BCAM, PCYT1B, RHOB, CHRFAM7A, TMPRSS4, ATP6V1B1, RAB34, SDC1, PLAU, MET, IL6ST, PLP2, MYL1, SLC33A2, MEGF10, CELSR2, SLC1A3, SERPINB1, S1PR5, RPL36A, SLCO4C1, SH3GL3, NEFL, SGCE, CEP55, FHL1, PPP1R12B, SMS, PRKCA, SLC27A2, RBPMS2, TRO, NT5E, FADS2, DNAJB4, LPA, NKX2-1, UGT8, RBP4, TRAF3IP2, ZBTB20, MYOF, GDPD1, SNAP25, AGMAT, DNAJB5, PDLIM1, SLC4A4, CASP1, UCHL1, AMIGO2, AHR, TNFRSF10D, ALDH1A2, FBN2, GTSE1, GNAL, DSC3, ITGB3, SLPI, ACE2, ATP12A, TNNC1, PRKCB, CFH, DMBT1, ALB, ELAVL2, STOM, ATOH7, RPL39, CAV2, LCN2, CALD1, LGALS3, CXCL9, EPCAM, CA12, CD38, NLRP12, PEG10, CXCL6, ACSF2, TRIM9, TPM1, CAV1

Column: Table_2.xlsx-交集基因-disease-drug
Caption: Click here for additional data file
Genes (18): AKR1B1, FOS, MET, CFTR, CA12, BCL2, TTR, PRKCA, CD38, CXCL9, PIK3R1, CXCL10, AHR, FASN, CASP1, MPO, ACE, PLP2

Column: Table_8.xlsx-Sheet-Approved_Symbol
Caption: Click here for additional data file
Genes (141): SLURP1, GIGYF2, ATP1A1, BCKDHB, GDAP1, NCF2, PINK1, CRB2, REN, SURF1, PLEKHG5, EIF4G1, CD36, COPA, HTRA2, GYG1, TRIM2, INAVA, MTHFR, APC, RET, TG, CAV3, PSAP, RAB7A, ECE1, GLE1, PLAU, HEXB, DNAJC6, ADH1C, ECM1, MUC1, PRKAG2, PKD2, HTT, HNRNPA2B1, NDRG1, MPZ, PROM1, IL37, RHCE, HOXD10, EGR2, GBA1, NEFL, SAR1B, MPV17, CADM3, HLA-DQB1, IRGM, MFN2, PRKN, PDCD1, ACTA2, HFE, GATA4, IL6, IL23R, NOTCH2NLC, RHD, FIG4, VCP, GARS1, DHX16, NCF1, PMP2, TNNI3K, HLA-DQA1, ARPC1B, AGL, IRF5, PON1, DNAJB11, ABCA4, DZIP1L, YARS1, IRS1, SP110, DHTKD1, ABCB1, SQSTM1, LMNA, CTLA4, HLA-DPB1, ADAM17, IL10, SEC63, HSPB1, CX3CR1, UCHL1, EGFR, LIPA, SFRP4, PGAM2, PDZD7, ABCG8, SH3TC2, FOXD3, LPA, DBT, NOTCH1, PSEN2, ENPP1, NOS3, ZFAT, PPM1K, SEC61A1, PKHD1, SAG, ATG16L1, GDNF, SLC25A16, PON2, LRSAM1, ABCB4, KIF1B, ATP2C1, ZNF687, GNB4, ZAP70, SNCA, JPH1, TLR5, PARK7, PDE11A, ABCA1, SLC17A5, TBP, ELOVL4, CHCHD2, HARS1, FARSB, BMPR2, MME, TNFRSF11B, POGLUT1, GBE1, PHYH, PDE8B, PHOX2B

Column: Table_10.xlsx-Sheet0-yourlist_M20211013F248CABF64506F29A91F8037F07B67D122EC4EJ; Table_7.xlsx-Sheet0-yourlist_M20211013F248CABF64506F29A91F8037F07B67D122EC4EJ
Caption: Click here for additional data file
Genes (103): CA5A, NEK6, BACE1, AXL, TTR, APP, AKR1C1, DAPK1, AMY1A, TNKS, MMP9, NUAK1, PLG, ALOX5, ARG1, ACHE, ABCC1, GSK3B, AKR1C4, HSD17B1, AKR1B1, PTPRS, CYP19A1, CA12, MMP12, AKR1B10, CA13, FLT3, AR, PTGS2, TYR, CCNB1, CD38, GPR35, CA2, ESR2, PARP1, TOP1, ALOX15, XDH, NEK2, CDK2, KDR, CDK5R1, CA4, EGFR, ESRRA, PKN1, PIK3R1, CA14, CSNK2A1, ALK, CCNB3, KDM4E, MMP2, PYGL, MET, DRD4, CCNB2, CDK5, CA6, ADORA2A, CAMK2B, CDK6, MMP13, ABCG2, CA3, CXCR1, MMP3, IGF1R, AURKB, CDK1, PIM1, NOX4, CA1, ESR1, GLO1, AKR1A1, PLA2G1B, AKR1C3, MPO, SRC, CFTR, HSD17B2, ALOX12, PTK2, AKR1C2, CA9, ADORA1, AHR, CYP1B1, TNKS2, MAOA, GRK6, F2, AKT1, AVPR2, TERT, ABCB1, SYK, PLK1, PFKFB3, CA7

Column: Table_10.xlsx-Sheet0-Gene_names_primary; Table_7.xlsx-Sheet0-Gene_names_primary
Caption: Click here for additional data file
Genes (104): NEK2, CA3, ESRRA, GLO1, MET, AKR1C1, CA7, MMP9, CA2, TYR, ABCC1, MPO, MAOA, APP, DAPK1, CA4, PLK1, MMP12, CDK5R1, SRC, ESR2, F2, AKT1, CA5A, BACE1, CDK2, ARG1, AR, KDM4E, NOX4, TNKS2, MMP3, CCNB1, PTPRS, ALOX5, GPR35, KDR, ALOX12, PTK2, TTR, CAMK2B, AHR, GSK3B, NEK6, DRD4, CD38, PIK3R1, AMY1A, TERT, CSNK2A1, SYK, HSD17B1, TOP1, AKR1C2, CA13, AKR1C3, CDK1, MMP2, AKR1A1, CXCR1, PARP1, CA12, PYGL, CA6, HSD17B2, CCNB3, ABCG2, NUAK1, AURKB, EGFR, AKR1B10, CYP1B1, IGF1R, PTGS2, AKR1C4, TNKS, PLA2G1B, CDK5, CA14, AKR1B1, MMP13, CYP19A1, GRK6, PLG, ACHE, CA1, PFKFB3, ADORA2A, ESR1, ABCB1, ADORA1, PIM1, XDH, FLT3, CDK6, AVPR2, AXL, ALK, ALOX15, SLTM, CCNB2, PKN1, CFTR, CA9
